Paper: PMC9638814
Source: Rummagene, which extracts columns of genes from supplementary tables. Genes are given as human symbols even where the study used another organism, and not in the table's order.

Column: mmc4.docx-0-Antibody
Caption: Supplemental Table S3
Genes (5): XBP1, GAPDH, DDIT3, BAX, CYP7A1
